Paper: PMC4222578
Source: Rummagene, which extracts columns of genes from supplementary tables. Genes are given as human symbols even where the study used another organism, and not in the table's order.

Column: v1.xml-Table_1-Gene
Genes (15): ACTL6A ACTL6B ARID1A ARID1B ARID2 PBRM1 SMARCA2 SMARCA4 SMARCB1 SMARCC1 SMARCC2 SMARCD1 SMARCD2 SMARCD3 SMARCE1

Column: v1.xml-Table_1-Subunit
Genes (15): ACTL6A ACTL6B ARID1B ARID2 DNAH8 PBRM1 SMARCA2 SMARCA4 SMARCB1 SMARCC1 SMARCC2 SMARCD1 SMARCD2 SMARCD3 SMARCE1
